Paper: PMC8024348
Gene lists read by software from the paper's tables and supplementary files (Rummagene). Names were converted to human gene symbols, whatever the organism studied; row order is not kept.

Column: 41419_2021_3576_MOESM11_ESM.docx-0-GNAI2
Caption: To identify potential target genes of miR-**3**  Supplemental table 3
Genes (20): ADAM9 ATP2A2 DBF4 ELOVL5 FAM91A1 FOXA1 GLCE IL1A KIF11 LHFPL2 MAP4K4 PLEKHO2 PPP1R12A PPP1R14C PPP1R2 PRDM1 PSMD7 RUNX2 SLC4A7 SOX4
